Paper: PMC13760042
Source: Rummagene, which extracts columns of genes from supplementary tables. Genes are given as human symbols even where the study used another organism, and not in the table's order.

Column: 41538_2026_1019_MOESM1_ESM.pdf-1-Gene
Genes (29): ACAT2 ARV1 CYP51A1 DHCR24 DHCR7 EBP ERG28 FDFT1 FDPS HMGCR HMGCS1 HNF1A HSD17B7 IDI1 INSIG1 INSIG2 LBR MSMO1 MVD MVK PRKAA2 SC5D SEC23A SEC24D SMARCD3 SQLE SREBF1 SREBF2 TM7SF2

Column: 41538_2026_1019_MOESM1_ESM.pdf-1-Protein
Genes (24): ACAT2 ARV1 CYP51A1 DHCR24 DHCR7 EBP ERG28 FDFT1 FDPS HMGCR HMGCS1 HSD17B7 IDI1 INSIG2 LBR MSMO1 MVD MVK SC5D SEC23A SEC24D SMARCD3 SQLE SREBF2

Column: 41538_2026_1019_MOESM1_ESM.pdf-2-Gene
Genes (16): CYP51A1 DHCR7 EBP FDFT1 FDPS HNF1A HSD17B7 IDI1 INSIG1 MSMO1 MVD PRKAA2 SC5D SQLE SREBF1 SREBF2

Column: 41538_2026_1019_MOESM1_ESM.pdf-2-Protein
Genes (12): CYP51A1 DHCR7 EBP FDFT1 FDPS HSD17B7 IDI1 MSMO1 MVD SC5D SQLE SREBF2

Column: 41538_2026_1019_MOESM1_ESM.pdf-3-Gene
Genes (22): ABCA1 ABCG5 ABCG8 APOA1 APOA2 APOA4 APOB APOC2 APOE CIDEB LCAT LDLR LIPA LRPAP1 MTTP MYLIP NPC1L1 NPC2 PCSK9 SCARB1 SDR42E2 SORT1

Column: 41538_2026_1019_MOESM1_ESM.pdf-3-Protein
Genes (15): ABCA1 ABCG5 ABCG8 APOA2 CIDEB LCAT LDLR LIPA LRPAP1 MYLIP NPC1L1 NPC2 PCSK9 SCARB1 SDR42E2

Column: 41538_2026_1019_MOESM1_ESM.pdf-11-Gene
Genes (23): ABCB1 ABCC2 ABCC3 ABCD3 ACOX2 CYP27A1 CYP39A1 CYP7A1 FABP6 FGF19 FGFR4 HSD17B4 HSD3B7 NR1H4 NR1I2 NR1I3 SLC10A2 SLC51A SLC51B SLCO1A2 SULT2A1 UGT1A6 VDR

Column: 41538_2026_1019_MOESM1_ESM.pdf-11-Protein
Genes (16): ABCC3 ABCD3 ACOX2 CYP27A1 CYP39A1 CYP7A1 DBP FGF19 FGFR4 NR1H4 NR1I2 SLC10A2 SLCO1A2 SULT2A1 UGT1A6 VDR

Column: 41538_2026_1019_MOESM1_ESM.pdf-12-Gene_symbol
Genes (34): ACOT8 ACSL3 ACSL4 AGO1 AKR1C1 ANGPTL8 APOC3 APOC4 APOD CYB5R1 DGAT1 EEPD1 ELOVL5 FABP2 FADS1 FADS2 FASN FDX1 FDXR GPAM HMGCS2 HSD17B11 HSD17B2 HSD3B1 LPL OSBP OSBPL1A OSBPL3 OSBPL9 PRLR SDR42E1 SERINC1 SLC27A2 SLC27A4

Column: 41538_2026_1019_MOESM1_ESM.pdf-12-Protein_abbr
Genes (26): ACOT8 ACSL3 ACSL4 AGO1 ANGPTL8 CYB5R1 DGAT1 EEPD1 ELOVL5 FABP2 FADS1 FADS2 FASN FDX1 FDXR GPAM HMGCS2 LPL OSBP OSBPL3 OSBPL9 PRLR SDR42E1 SERINC1 SLC27A2 SLC27A4

Column: 41538_2026_1019_MOESM1_ESM.pdf-13-Gene_symbol
Genes (9): AGO1 APOC4 CD36 CYB5R1 ELOVL6 FASN LPL OSBPL1A SLC27A2

Column: 41538_2026_1019_MOESM1_ESM.pdf-13-Protein_abbr
Genes (7): AGO1 CD36 CYB5R1 ELOVL6 FASN LPL SLC27A2
